Gene lists read by software from the paper's tables and supplementary files (Rummagene). Names were converted to human gene symbols, whatever the organism studied; row order is not kept.

Genes (35): ATOH8 ATP2B4 CNN2 CRP CUX2 DEFB1 EPHA2 ETV1 ETV5 FBLIM1 FLNC IL18 KRT80 LBH LOXL4 MFSD2A MT1G MT1X MYOF NAT8 PRICKLE2 RBMS2 RNF157 SDC4 SDS SH3YL1 SLC16A12 SLC25A25 SPRY4 TAGLN TAT TGFB2 TGM2 THBS1 UNC5CL
Column: jgv-106-02082-s001.pdf-1-MCAM

Genes (34): ABTB3 ACTA1 AKAP12 BCO2 BTBD6 C9 CMTM3 COTL1 DNAH5 EFHD1 FGFR1 FNDC5 HAMP ICOSLG IP6K3 ITGB6 KDELR3 KNDC1 MMD MMP24 MT1F NEXN PDE11A PLSCR3 PMEPA1 SLC25A18 SVEP1 TMEM147 TSPAN15 TSPAN18 UBALD2 UBASH3B UNC5B VCAN
Column: jgv-106-02082-s001.pdf-2-FAM105A

Genes (35): AKAP19 ASPG CDR2L CFAP263 CHST3 FGF19 FSCN1 GDPD5 GLIPR1 GLIPR2 GMPR GRAMD1B HID1 MAP3K6 MYADM NCF2 NPM2 NPM3 NT5DC2 PDGFB S100A9 SDC3 SFN SOBP SYTL2 TBX15 TEAD4 TESC TIAM2 TMEM154 TMEM231 TMEM54 TMOD2 TPM4 WSCD1
Column: jgv-106-02082-s001.pdf-3-ABLIM2

Genes (26): ADH1A ALDH1L1 BIRC3 COL6A1 COL7A1 CSAD CYP1A2 CYP2D6 CYP4F12 CYP7A1 GOLGA8A GREM2 HLA-G IL17RB MAP3K14 NQO1 OLFML1 PDE4C PNN SLCO1B1 SLCO4C1 SRD5A2 VAMP1 VCAM1 XPNPEP2 ZNF292
Column: jgv-106-02082-s001.pdf-6-UCHL1

Genes (27): ABCB11 ADAMTS17 AKR1C8 ALDOC APBB3 ASIC3 CXCL10 CYP2A6 DCDC1 DSCAML1 FAM151A FETUB GPR88 HERC5 HMGCS2 INO80B MMP3 NUSAP1 PFKFB4 PMM1 PPFIA4 PPP1R3E PRLR SLC1A2 SLC27A5 SSUH2 THRSP
Column: jgv-106-02082-s001.pdf-7-PDK1

Genes (32): ADH1B ADH1C AKR1D1 APOM BNIP3 C12orf76 C8orf44-SGK3 CBLN3 CDCA2 CYP2B6 DLG4 FASN FST GSTA2 HSD17B14 IGF1 LDLRAD1 MDM4 MSC MYOM1 NEB OXER1 RAB37 RNPC3 RTN1 SPATA21 SPRY1 TENM1 TIGD1 TRIM31 TSSK3 VWCE
Column: jgv-106-02082-s001.pdf-8-CYP17A1

Genes (22): APOF ARNT2 ASPA ATP1A2 CA9 CYP2D7 FGF11 GPRIN3 H4C5 HK2 NDRG1 PLPPR1 PNCK RDH16 SLC23A1 SPOCK1 STX1B TENM2 TLR9 TRPV3 TTLL7 UNC13D
Column: jgv-106-02082-s001.pdf-9-CCDC183

Genes (23): ALOX15B APLN CAPN3 CEMP1 CFAP57 COL16A1 COXFA4L3 DIRAS2 EFNA1 EXPH5 GP1BA IGSF1 LBHD1 NEURL2 NRN1 PTPRH RTL9 SLC22A25 SLC25A27 SLC6A13 SPARCL1 TMCO6 UTS2B
Column: jgv-106-02082-s001.pdf-10-PCED1B

Genes (25): ANXA10 AQP7 B4GALNT1 CIT CNTNAP2 COXFA4L2 ECM1 EGLN3 FZD7 H4C16 IL1RN MEX3B NEFL OXT PRRT2 REC8 RNF144A SCML4 SKAP1 SPAG4 STXBP6 TREX1 VXN WDR97 ZNF471
Column: jgv-106-02082-s001.pdf-11-GUCY2D

Paper: PMC12282332
